Paper: PMC10800528
Source: Rummagene, which extracts columns of genes from supplementary tables. Genes are given as human symbols even where the study used another organism, and not in the table's order.

Column: fnins-17-1323883.nxml-Table_1-Differentially_expressed_genes_in_PPA
Genes (8): EPS8, DLK1, HIGD1B, PMAIP1, GADD45A, IGFBP3, BTG2, ECT2
